Paper: PMC9868452
Source: Rummagene, which extracts columns of genes from supplementary tables. Genes are given as human symbols even where the study used another organism, and not in the table's order.

Column: Table_1.xlsx-S_table_3-Supplementary_Table_3_162_DEGs_were_identified_among_ICI_subgroups
Caption: using National Center for Biotechnology Information (https://www.ncbi.nlm.nih.gov/), and the primer sequence is listed in **Supplementary Table S1**  Click here for additional data file
Genes (162): ABAT ACP3 ACTR2 ADH5 AEBP1 AFF3 AGTRAP ALDH7A1 ANG ANO7 ANP32B ANPEP ANTXR2 APEX1 APH1A ARG2 ARHGDIB ARL6IP1 ASPN ASTN2 ATP6AP2 AZGP1 BGN BTG1 C1QA C1QB C1QC C1R C1S C7 CACNG4 CBX1 CBX3 CCL21 CCT6A CD177 CD320 CD38 CDC42EP5 CHRM1 CHRNA2 CNDP2 COL1A1 COL3A1 COL4A1 COL5A2 COL8A1 CPNE3 CREB3 CSRP1 CTHRC1 CTSK CTSS CYB561 EIF2AK1 EPHX2 EPRS1 F2R FAAH FCER1G FEV FXYD3 GCAT GCNT2 GLB1L2 GLB1L3 GLIPR2 GNG4 GOT2 GPNMB GPR160 GPT2 GREB1 HGD HLA-DMA HLA-DPA1 HLA-DQA1 HLA-DRB1 HMGB2 HNRNPA2B1 HNRNPK HSPA9 IGFBP3 KCNH6 KCTD12 KLK2 KPNB1 LAMC1 LAPTM4B LAPTM5 LENG9 LPAR3 LRRN1 LTBP4 MAP2K2 MCCC2 MGP MIDN MME MOXD1 MPDU1 MPND MT1F MT1M MYO1C NAAA NAGLU NANS NBL1 NECAB3 NRP1 NUCB1 PABPC1 PAK1IP1 PARM1 PCNA PEBP4 PHYHD1 PICK1 PLAAT3 POSTN PPP1R7 PRR16 PTMA PTPRN2 RAB7A RAD21 RAD23B RDH11 RNASE1 SEC14L2 SEMA4G SERPINH1 SESN3 SET SFRP2 SFRP4 SLC15A2 SLC1A5 SLC22A17 SLC22A3 SLC7A8 SMPD1 SMTN SPP1 STARD10 STMN1 SULF1 SULT2B1 SYNM SYTL1 THBS2 TMC5 TMEM106C TMEM125 TMEM45B TNFRSF19 TSC22D3 VAMP2 VGLL3 YIPF1 YWHAZ
